Paper: PMC9882296 (part 1 of 2)
Gene lists read by software from the paper's tables and supplementary files (Rummagene). Names were converted to human gene symbols, whatever the organism studied; row order is not kept.

Column: media-1.pdf-1-Name
Caption: sequences targeted to cytosol (cyto), endoplasmic reticulum (ER), golgi, mitochondrial (mito), and nucleus (nuc) (**Figure S1**)
Genes (5): EXOSC9 EXOSC2 EXOSC6 EXOSC8 EXOSC10

Column: media-5.xlsx-HEK-CysROx-CHX-gene
Caption: Our Safe List featured 456 total mitochondrial cysteines (Figure 3I, gray and pink dots; **Table S4**)
Genes (1093): RNMT RAB8A VPS35 DIS3 EZR MMUT CLPB EEF1A1 PUS1 LEMD3 EXOSC8 PCNA SLC25A22 CSRP2 TM9SF3 PSMC5 CPOX SDHB CHORDC1 STRN DNAJC11 ACSS1 EIF3M ACSL4 PSMC4 SLC25A1 HDHD5 KHSRP MRPL20 EPB41L2 IPO7 RPL18A RPS16 UPF1 DPYSL5 SNRPE UQCRC2 PTRH2 THNSL1 PDSS2 MRPL39 EML4 RPL13A MRS2 TRIT1 SUPV3L1 MRPL45 DLAT HNRNPM RAP1B NCAPG FASTKD4 PRPS2 MRPL44 GMPPA IGF2BP1 EIF4E PC STRAP VIM CHMP5 ACTB ATAD3B DHCR24 SERBP1 PDE12 CHCHD1 MDH2 TRIP13 PREPL YWHAH DARS2 NPM3 YWHAE ANKRD17 DDX24 RHOT2 ANP32B MRPS17 MRPL19 EIF3CL DDX42 NARS1 MYH10 ASMTL KPNA6 RAB21 BABAM2 CYB5R1 TSFM DPYSL3 VDAC3 L2HGDH TMLHE VWA8 TRMT10C SPAG9 TIMM44 DNMT1 SURF4 GEMIN5 GNB2 CS TPRKB CLUH RPS12 MRPL35 EIF2A IDI1 ALDH18A1 NDUFV1 RABGGTA RPL5 XAB2 LONP1 RAB2A CRYZ HSDL2 SRM SFPQ TES IPO9 IMMT SPRYD4 RPL34 PTCD1 PCCA WDFY1 ECHS1 STIP1 ADD1 PKN3 CCT3 PPIA RBFA SF1 DNM2 ABCF2 DHX30 DHX29 RPL27A MGME1 DYNLL1 UAP1 PLPBP NDUFAF5 ADSS2 GSK3A ACADSB CUL1 SAFB2 AKAP1 CSNK1A1 RTCA ALDH7A1 LSG1 PRPF19 CCAR2 RPS20 PPP1CB ATP5MF SND1 ERCC3 FASTKD2 GLDC SF3B1 ANXA6 CHERP GUK1 AP2B1 MCM2 RPL28 CYP51A1 PTCD3 HSPH1 LUC7L2 RAB18 RAN RPL24 EXOSC1 EXOSC5 NME1 AP1G1 NOA1 KDELR1 ATP5F1E NDUFV2 MPC2 RCC2 ATP2B1 COQ9 DPH5 GFM2 COPG2 IDH3A STXBP1 MRPL1 USP14 ALDH4A1 MTX2 GMDS ARF5 HNRNPA1 TEFM ISCU HNRNPH2 TFAM USP39 NAA15 EIF3G RPL9 RPL23 DDX39A CPSF2 ASNS MCM5 TCP1 RCC1L COPA SRPK1 HSPA4 HMGCS1 CBR1 MTHFD1 LDHB SBDS RANBP2 ACSL3 RPS15A MTHFD1L MED23 LOC102724594 UBE2M CAPZB HSP90AB1 GPS1 SACM1L XPO1 SPR ESYT1 SRPRB CDC73 SERPINB6 TEX264 PAPOLA RPS6KA3 NDUFA2 CDK5RAP1 DHTKD1 SUPT16H MRTO4 SEC23IP SDHA CBR4 ATP5F1A ABHD10 PDPR TUBA1A ASCC2 DNAJA3 ADD3 DDX19A ATP6V1C1 VDAC1 SMC4 SLC1A5 RPL7 AKAP8L SPRR1B KARS1 GALK1 RPL14 SCFD1 BCS1L CFL1 DCXR NDUFAF7 MTPAP MRPS30 LPCAT1 EIF5A ARPC1B NAMPT DPYSL2 SMU1 PGD TBC1D15 RPSA AFG3L2 PTBP1 CAPN2 VPS13B ATP2B4 RANBP1 ATXN10 ACLY UQCRC1 TUBA1B RPL36 DARS1 POLRMT SUCLG1 MYO5A CLTC TARS2 FECH DHX9 MTNAP1 SEC13 CPSF3 ACADVL HSPA8 VARS2 KRT1 EIF2S2 POLG LARS1 HSPA4L ABCF1 RTN4IP1 TRMT11 MCU TALDO1 GMPPB CDK6 DRG2 GSTM3 MYH9 ZC3HAV1L SMC1A EPRS1 RPL30 FHL1 ARCN1 MACROD1 RPN1 COMT EEF2 GET4 HADHB THEM4 ARF1 DDX1 NDUFAF4 RBM14 CAPZA1 CPNE3 ARF4 HNRNPL CLIC1 DDX39B GNAI2 RPL7A KRT10 SNRNP200 GUF1 MRPL10 SYMPK ALDH2 DDX46 FAM185A RPS3A PMVK RIF1 PYGL LRPPRC COPB2 EIF3J CCT8 CAD DUT EMC8 NUDT5 RPS17 PPP2CA MRPL47 STOML2 PRPF4 CTPS1 KPNB1 MAD2L1 MOGS GLS XPO5 KCTD12 SPTLC1 VARS1 SLC25A10 SUGP2 SDHC WDR18 SUCLA2 RPP40 SEC23A DLD XRCC6 FKBP4 SYTL4 UBA2 RPS4X STIM1 POLG2 FLAD1 NAP1L1 UMPS JPT2 SAR1A BLVRA HADHA AP2A2 GANAB HNRNPUL1 RPS14 STAG2 DYNC1LI1 NSDHL PUF60 NUDT9 DSG1 NDUFB9 KPRP SKIC3 PFKP LAP3 DUS2 TUBG1 EEF1A2 THOC3 EMC2 PSME3 EDC4 SF3A3 PRKCB THEM6 POLD1 EHHADH MRPL24 MRPL50 GSTK1 PLOD1 MTA1 ATP5F1C YME1L1 SLC25A5 NAE1 PSPC1 RPS3 RBM4 PSMA4 POLR1B NIPSNAP2 HCCS RPL12 PKM SEH1L ACAT1 MGA DHCR7 NSUN2 PPA1 ELMOD2 ALDH1L2 CAMK2D HSP90AA1 LRBA HNRNPF SHMT2 FDPS DHRS4 ACO2 OSTC SLC25A13 EIF3L PYCR2 MOCS1 CPS1 UBE2E3 CNP USP5 SHB CSNK2B GAPDHS CCT6A GLRX5 MCM7 LIAS GRPEL1 RPL4 ATP6V0D1 BUB3 GNPNAT1 FASTKD5 PCBP1 COLGALT1 MRE11 ACTR1A MRPS24 SEC63 ENOPH1 NDUFS6 DDX5 BCLAF1 SNRNP40 RNPEP PES1 IDH1 NMD3 DCLRE1A TBCD PTGES3 DMAC2L RFC5 UBA3 MARS2 MCM6 ME2 CORO7 HAT1 GNAI1 HSD17B10 ANXA2 GTF3C1 FAHD2B NAA50 TMX1 ARPC1A GNB1 NUP188 XRCC5 RPL22 DDX3X PPM1G ACOT7 CPT2 MIPEP PRMT1 YWHAQ RAB10 NXT2 SNTB2 SF3B3 CPVL RAB9A PMPCA ABCE1 IARS1 ILK SNRPD2 NDUFAB1 RBM25 PSMD13 ETF1 MRM3 QRSL1 DNAJA2 COPS4 NDUFA10 AGPS SAMM50 GTF2I EDC3 HNRNPA0 CCT2 ATIC MSRB2 FSCN1 DRG1 DSP WDR82 RPS8 CUL4B OCRL UQCC2 TARDBP ATP1A1 AIFM1 PRKACA MAP1B RAB34 SCCPDH MPC1 MRPL27 EIF4A1 PSMC2 RPA2 TLN1 SLC25A11 HNRNPA3 RPP30 AUH RPL3 IARS2 KPNA2 MRPL46 UROD YARS1 HNRNPUL2 NDRG1 RAB7A DDX41 PAK2 RRM1 IDH3G AGK MCTS1 RFC4 POTEE HSD17B12 PYCR1 FXR1 TNPO1 MTA2 PREP KYAT3 COPB1 KRT9 HSPA1A DDX23 TPI1 PPP2R1A ETFA SRSF4 FUBP1 UCHL5 GLUD1 STT3A MRPS9 CMTR1 MRPS34 PSMD11 DYNC1H1 RUVBL2 RPL8 XPOT COXFA4 SMAD9 TSPO RBM39 JUP LAS1L TBL2 SRP9 GNA11 OSBP NTPCR MTCH1 SORD HYOU1 PAFAH1B1 NOC2L ADAR ALDOA ZC3HAV1 ELOC MATR3 ECH1 PFAS MCM4 GMPS KDM1A S100A8 ARIH2 PDHB CUL3 GLYR1 KPNA1 GNAS AARS2 NUP205 FLG2 MTERF4 ADSL EARS2 CORO1C DDX6 PGP TAGLN2 AAAS MRI1 TXN EFTUD2 RO60 DNM1L PA2G4 SNU13 ISCA2 HK1 HSPA9 MTMR1 SUCLG2 MMAB PMPCB ATP5PO ETFB MRPL16 RPL36AL TDP2 WARS2 PRORP DGUOK DDX17 S100A7 PPIF RCC1 LDHA MYO1D KPNA3 OXCT1 MTRF1L AIMP2 HSD17B11 HK2 SFXN1 PRPS1 ACOT2 RBM17 AP2A1 BRCC3 ACTG1 MCCC1 GCSH HSPD1 YARS2 GATC EIF3D TRMT61B OGDH DECR1 AMOT FMC1 DBT MRPL37 NUDCD2 SSRP1 MRPS22 PAICS RPLP0 SRSF7 TOP1 PDCD6IP SDHAF3 ELAC2 GORASP2 NUP160 PDK2 POLDIP2 COPE PSMD3 PNPT1 CSE1L ANGEL2 RNH1 GNPAT FDXR HCFC1 RANGAP1 NDUFS1 PARP1 PHGDH LYRM7 LTA4H RPS5 ELP1 SLC30A9 HSD17B4 ERGIC3 PHB1 MCM3 PABPN1L PCCB HACL2 G6PD NNT ALDH1B1 MTIF2 MRPL21 C1QBP LIMS1 DHX15 OAT CCT4 PRPF8 GNAI3 HSP90B1 MRPS7 CDK16 NADK2 ACAD9 MYO6 SLC25A3 UBA6 SPTBN1 MRPS5 MAP4 U2AF2 DCPH1 VPS29 MGST1 GSPT1 HARS2 TM4SF4 RPS2 PDHA1 UBA5 CTBP2 NT5DC3 FLNA PRKCI XPO7 IDH2 YWHAZ ACAT2 RABGGTB ORC3 PSMD2 GTPBP3 RHOT1 FOXRED1 FARSA MOB4 VCP ZYX ZRANB2 MCAT PPTC7 ERLIN2 EIF3B PFN1 APEX1 EXOSC9 ARG2 SLIRP MRPS35 HINT2 RPAP3 GFM1 HNRNPK HNRNPU IPO5 SMPD4 FASN MEMO1 CYC1 RPL18 NUP155 CARM1 UBAP2L LIMD1 RAB3D NT5DC1 AFDN HPRT1 ALDH6A1 CNN3 OXSM MRPS10 NUP93 EIF2S3 SRPRA NONO PDP1 CELF1 EIF2S1 CC2D1A EIF3I TRAP1 CDC42 UBE3A THG1L PCK2 RPS21 GDI1 TARS1 RPA1 HSDL1 TMPO HELLS SNRPB FERMT2 SLC25A20 PSMD1 MTRF1 MTCH2 MRPL32 CDC37 NXF1 CLYBL PLS3 MRPL38 PRPF3 NARS2 HNRNPD TIMM50 GATD1 GRSF1 CARS1 ALAS1 THOC6 SUGT1 NCBP1 TST PRDX3 TACO1 ALDH5A1 CCT7 RPL37A HDLBP CAPN1 MYL6B NT5DC2 ATPAF2 SEC24B EFHD2 CACYBP LETM1 LYPLAL1 LYPLA2 AKR7A2 EIF4G1 MVD SAE1 QTRT2 UBE2E1 RUVBL1 EIF2B1 RMND1 PRDX6 WARS1 PHYH FARSB ILKAP EPB41 ENO1 MCMBP PGRMC1 HIBCH ECI2 KRT34 PGK1 MAPK3 ABRAXAS2 PARK7 HNRNPH1 FKBP5 CEBPZ PSMD12 GART PDLIM1 IPO4 ELAVL1 SRP68 PRKDC PLA2G4A MTHFD2 TDRKH MRPL54 RPS11 PPP1CC ABCC1 PPIL1 RPS4Y1 NUDC RPL11 CLPX KIF2C PGAM1 MRPS27 CDK4 MSH2 PDS5A AMPD2 TIGAR NIPSNAP1 GTPBP10 KRT16 WNK3 SNRPD3 TMT1A ACAN AHCY GSTP1 RPS6 RHOA NUP98 ERAL1 CENPH ABCC10 PNPLA8 SLC25A4 NPLOC4 NUCLEOLIN COQ3 RFC1 UBE2D3 PTPMT1 RARS1 ATP6V1A MRPL58 RPS27 PSMD6 TRAPPC4 MCCC2 EIF3E PRIM1 ADRM1 DNLZ VDAC2 PITRM1 BCKDHB MAT2A MRPL9 FLII GAPDH RAC1 RPL32 APRT BPNT1 ANXA7 RDH11 CEP350 PPIB TUBA1C PPME1 NCKAP1 RPL10 LUC7L3 BRCA1 STXBP2 DSTN EIF4G2 NDUFS2 RPN2 SPTLC2 PRPF38A PGM3 USP7 PPA2 MYO1C MRPS31 ESD SHPK CSDE1 COTL1 DAP3 PCBP2 EMC1 HSD17B8 OLA1 GDI2 FAF2 EIF3A CKB RECQL CAND1 TIPRL XPNPEP3 POLR2H HSPA14 PRPF6 ATP5PD GRK2 KRT6B AHCYL1 AGL NUDT8 MRPS11 TUBB CFL2 RAB23 HNRNPR CCZ1B AASS ATP2A2 DFFA NDUFA7 TTLL12 C8orf82 CCT5 EEF1G DDX21 RPUSD4 TUBB8 MAP2K2 MRPS18B ANKFY1 ATPAF1 PCBP3 MTREX FDX1 UBA52 TMEM33 IRS4 RACK1

Column: media-4.xlsx-Mito-TurboID-optimization-Gene
Caption: were performed in triplicates in HEK293T cells. All MS data can be found in **Table S3**
Genes (1638): MRPS16 PKM FDX1 MRPS30 BOP1 MRPS34 HDHD5 THOC2 NMT1 KRT72 HSP90B1 ABCB10 U2AF2 WASHC2A MPV17 IQGAP1 HNRNPK LAP3 ADSS2 COPS4 MRPL47 GFM2 PATJ GADD45GIP1 RTCA INTS3 PREPL RPL26 PSMC5 PCCB EIF2D NKRF RC3H2 HMGB2 MACROD1 NDUFAF4 PDK1 KRT78 USP15 ACTC1 H2AZ1 ATPAF1 EPRS1 EIF3A SYTL4 MAP1B SPG7 XIRP1 POF1B UQCRFS1 PFN1 VCL SRSF2 ACTR1A COX4I1 EIF3CL HNRNPC PYCR1 SRP68 CNOT10 KRT10 MAP2K2 NUCLEOLIN TDP2 AK1 VDAC1 RBBP7 ETFRF1 SEC23A RPS8 TAMM41 NDUFV2 SCYL1 FLOT1 U2SURP KIF5B H3-4 TTLL12 ACAT2 H2AC21 ATAD3B THRAP3 ABHD11 PMPCA YWHAZ PKP1 DLD DHX40 SNRNP70 PRKACA EIF3D PEX14 QNG1 POLG SEC23IP BCAS3 COPA SCO1 CHMP4B SRSF6 MOCS1 CDC73 EARS2 TMEM263 GNL3L OSBPL8 WDR75 DHRS4 CPS1 AFDN VPS35 PUF60 AP2A1 BCOR PCCA G6PD VIM NIBAN2 DNAJA1 RO60 HNRNPUL1 PUS7 FSCN1 TUBA4A ZC3H15 PNPLA8 RPL18 ACTBL2 TUBB4B STRN SGPL1 AKAP12 HIGD1A ECH1 PRRC1 TAF15 NCCRP1 RTN4IP1 PTCD1 ALDOA SMARCD3 HARS1 MYO6 DDX6 GGA1 AMOT KRT75 DDX52 NOC4L RPL3 DDX28 PTRH2 POLDIP2 NUDT5 TOMM22 C8orf82 ABRAXAS2 HAUS6 PDSS1 OSGEP VPS26A DDX20 TTI1 USP39 SPINK5 EIF2S2 NAA10 XRCC6 CDK5RAP1 LIAS ERAL1 UQCRC1 NCLN KEAP1 LYPLA2 SPDL1 EIF3I CSNK2B OXLD1 DLAT CSNK2A2 IK FASTKD4 SERBP1 CORO7 YWHAQ PSMD14 DDX47 AGFG1 TARS1 NOM1 NEDD8 ANGEL2 CPSF3 EIF3B VARS2 ESYT1 KIFBP IMPDH2 TJP1 RHOC PDP1 MRPL58 ERCC6L TAGLN2 ANXA2 AMPD2 SF3B2 TRMT61B DDX5 SNX2 AP2A2 MFN1 NXF1 ATP6V1H RTRAF ETFB TUBB6 CYCS BANF1 CARS2 KPNA2 NUP93 RPA1 STT3B RRP7A NAT10 HDAC1 SRP72 MRPL24 CRCP NT5DC2 CHTF18 DDX50 CSNK2A1 AP3D1 RPS27A OXSM PSMD4 PSMD13 RPAP3 ACSF3 RPL7 GMPPA NASP GSTZ1 PSMD6 PDIA4 SF3B1 PRDX5 SUCLA2 SPTLC1 SCML2 GUF1 PRKAR2A PDSS2 AK4 RPS12 H1-10 ACSL3 NUP188 KRT14 CHTOP RPL34 CTBP2 KRT77 AARS2 STXBP2 MCMBP ACLY PYGL NPM3 RHEB FDPS ILKAP PSMD12 MGST1 SEC24A TNRC6A TIMMDC1 SNRPB SLC25A4 ACADM DIAPH1 DHX36 PPP1CC MRPS15 EIF3E ATP6V0D1 RABGAP1 PCK2 NDUFB8 RPS15 KRT86 RPS13 MRPL37 PIK3C2A PRPF31 PITRM1 MTHFD2 MCCC2 USP10 TBL3 RPL35A HNRNPH3 PFAS RPRD2 MTPAP TUBB ADAR EMD PFKL JUP UBE4A TOP2A MRPS12 ATP1B3 EEF1G IARS1 PRDX1 RPL27 RBMX ATP11C NDUFA9 RPS10 MRPS35 SUCLG1 PPP1R15B SENP3 SAMHD1 ATL3 ADD1 IPO9 MRPL48 MRPL16 RCC1 RNPEP COPG2 RPS4X PDHA1 TMLHE RAB5B MCM6 HSD17B8 RAB1A VDAC3 CPSF2 TIGAR LIMD1 MRPL4 MRPL45 ATP6V1B2 RPL21 POLR2B ECI1 DYNC1H1 METTL13 LYRM2 MYL6B DHX9 SLC16A1 CACYBP RPP30 NDC1 ACTN4 APRT COQ8A HELLS SART1 FHL1 PCBP2 VPS45 CSNK1A1 RPL32 SLC39A7 ALDH1L2 IPO5 PGAM5 PDHB SSBP1 HSP90AA1 ACTG1 ALDH6A1 DDX24 DDX3X ATPAF2 CUL5 SMC4 COPB1 GFPT1 ARFGAP1 ANXA6 ZNF503 NME4 MACO1 TP53RK WARS2 CLPTM1 RAB2A SNRPF ILK LRRC59 PRPF4 COX7A2L PGAM1 QTRT2 NDUFB9 EIF4E2 UBR5 MRPS2 MRPL54 RPS6KB1 MCM4 AP1G1 FARSB HYOU1 OXCT1 KRT85 GTPBP1 GNB1 RAB1B IRS4 PKN2 MPDU1 KCTD12 SART3 PPA1 CLPP MCM2 UPF1 LARP1 IDH2 NUDC CCT5 PRRC2A TALDO1 EIF5A SNAP29 PRPS2 PTCD3 GLYR1 GNAS HCFC1 RPL12 NAMPT SNRPD1 MMAB ECHS1 VKORC1 HK1 ATP2A2 HSD17B10 LAMTOR1 SNRNP200 MRPL12 GALK1 NUP50 GLDC TPRKB NUDCD2 EIF4B PYGB TEFM CHUK DDX23 MRPS25 EIF4G2 RPL15 CLPTM1L JPT2 EIF4G3 CBR1 KIF22 BLMH TIMM50 DUS2 CKAP5 PRDX2 NAA15 GTPBP4 MTCH2 CASP14 PDCD11 TUBB2B ETF1 TRUB1 LSM12 LARS1 POLR3A GPATCH1 SRSF10 IQCB1 RPS3A HAL MACROH2A1 SUPT5H HSPD1 AKAP17A PPIA DHFR AP2M1 RPL36 C17orf75 CAP1 ZNF326 TRIP13 DIS3 CARM1 PGK1 SDE2 PDK2 AMFR RPL38 TUBB8 LAMA2 MRS2 CCNB1 ASPSCR1 EZR LYRM7 HSDL2 MRPL1 RARS2 COQ8B NMD3 FMC1 CHORDC1 OGA HSPA1A MTRF1L RPS19 GTPBP6 DNAJC19 PMS1 SEC63 PDE12 RING1 SDHA H1-2 RPL39 G3BP1 CSE1L RBM14 DARS1 TWF2 RAB7A DBT AKAP7 LDHB KIF11 MRPL38 STRBP SHC1 ATXN2L TUBA1C RPS24 MRPL39 RRP12 SUPV3L1 CCT6A RAB8A FAM120A HNRNPUL2 RPL36AL RPL23A MTR SAR1A MTA2 NACA KGD4 MCM7 YEATS2 APBB1 PPP1R12A KLK14 CDC5L BPNT1 ARL2 RSRC2 INCENP SNRPE NDUFV1 NUP153 SURF4 NUP107 GSPT2 TKT ISCU NDUFA12 XAB2 ATP2B1 POP1 RAF1 TIMM44 USP7 LRRC40 NCAPD2 ALDH18A1 SLC29A1 FANCI NUP155 TGM3 GLRX2 GTF3C5 RPS6KA3 FKBP3 PAM16 SLC25A13 RPN1 PMPCB PUS1 EIF2B4 PRPF40A DSG1 VCP PSMC2 ZC3HAV1L PRPF8 PFKP RPS27 TXN2 TCERG1 MRPL32 H2BC12 CAMK2D GLS MAT2A NR3C1 COPZ1 ACTB RPS5 PSMA4 PSMD2 DNAJA2 RPS6 SELENOI TCAF1 H1-4 MIF RPLP2 OXNAD1 FAF2 NOL6 CCT7 SF1 PDPR PSMD8 DHX15 RPL17 MRPL55 CTU2 TMEM41B ORC3 STAT3 DTYMK SLC25A10 CEPT1 ELP1 TST NARS1 SDHB ARF5 NDUFA13 TTF2 BTF3 CSTF2 MTERF4 DDX54 RFC3 DDOST EEF1D DNAJC2 EIF5 CYC1 CPT2 ELAVL1 SMARCA4 NDUFB4 SUMO3 DYNC1LI1 SNRPD3 SYAP1 SPAG9 ELOVL5 SUPT16H DYNLL1 MRPS9 POP4 PCNP SSB CBR4 LTA4H ZNF687 ARF3 HMBS S100A9 RAB3GAP1 ATL2 FAM114A2 CLYBL DSTN SCFD1 GEMIN5 SMC1A ATP5PD SLC25A3 FBL PSME3 STK25 STRAP KRT1 GTPBP10 NUP133 CLUH ANAPC7 EIF3F DDX18 COTL1 DFFA UMPS RACK1 PCNA FAR1 RPL9 SLC25A22 NIPSNAP2 HNRNPH2 CHAMP1 PSMC4 RPA3 MRPL9 HADHA DDX1 BAZ1B MTCH1 FLG2 NOP58 TUBG1 DLST AHNAK TRMT1 KIF2A STT3A SMARCA5 SRP9 DEPDC7 RPS15A UBAP2 PRPS1 SHPK STAMBPL1 EEF1A1 SF3B3 OLA1 RPS2 GART DCAKD TUBA1A CCT2 BAZ1A HK2 RAB5C UGGT1 SSR4 SLC27A4 CDK1 CCT3 AK3 BCCIP OTUB1 GAPDH IGF2BP1 TCP1 GTF3C4 COQ9 FAM185A TUBGCP2 CCDC102A RECQL DSP SLC25A5 EBP XRCC5 PPME1 LBR PCBP3 TMED10 PRPF6 DCTN1 KRT2 EMC1 HSPA9 PDHX EPB41L2 RPL8 MED15 MCM5 TRIM28 PAICS BCS1L ACAD10 HNRNPH1 TMEM65 RPL10A YARS2 EIF3M NSUN2 CHERP NFU1 STXBP3 FDXR RAB3GAP2 CEP350 GATB TXN ZC3HC1 RPLP0 NADK2 EIF2S1 ZW10 GORASP2 MRPS18B DHX30 SFPQ NDUFA2 NUBP2 NUDT9 HIP1R NT5DC3 AFG3L2 AAAS UNC45A COMMD8 YARS1 JPT1 TBC1D15 AHCY MYH10 SLIRP COX11 DDX19A VPS29 MRPL15 HAS1 PSMC3 CTSD ALDH7A1 CUL4B ASNS MAPRE2 CPSF6 PPP2R2A PABPC1 EIF4E CDK2 NONO ACO2 KRT6B MTHFD1 HNRNPR HDAC2 PRKDC FUBP3 ACAT1 HINT2 GTF2A1 NFS1 MRPL46 ERH RPL22 GRPEL1 TSR1 RPL7A DMAC2L CPOX PELO HSD17B11 GDI2 HNRNPA3 NUP160 HADH RPL5 RAB21 AASS RPL4 NDUFS6 DCD H4C1 ABCB7 IDH3B RAB11A HBS1L PAPSS1 RPL24 MTERF3 XPNPEP3 SPART SNRPG ANKRD17 SLC25A11 NDUFAF1 FEN1 SBDS RPS23 MRPL35 H2AC6 TACO1 H3C1 ATP5IF1 ABCD1 SLC3A2 TRMT5 NDUFA5 DSC1 ELAC2 DCXR ABCF1 HNRNPA1 NUP98 TP53 SYNCRIP MYO1C NCAPD3 ACADSB SFXN1 DPYSL3 HNRNPA0 GAPVD1 PLA2G4A DHRS7B CHD4 SBNO1 DRG2 COX5B AGPS RNH1 PKP2 LDHA YTHDF2 INTS13 MRPL50 ZFP91 DPYSL2 HACL2 PARP1 DGUOK YME1L1 VDAC2 RPL23 ATP1A1 SLC2A1 KDM5C JOSD1 ATIC RSL1D1 PCID2 CLPB ACAD9 RAB14 MRE11 MPC2 GTPBP3 CTTN ZNFX1 ILF3 RPLP1 SFXN4 POLRMT MICU2 TRIP12 RPL28 NIPSNAP1 SUGP2 ABHD10 FECH GNL3 ALAS1 MAVS RPL13 KDM1A NEK1 TFAM RPL37A CDC123 GNB2 TOP3A KRT9 MTNAP1 ECHDC1 MRPS7 SRP54 H2AC11 PYCR2 EIF4A3 ATP5PO FASTKD2 KPNB1 RAB6A MRPS17 WARS1 COPB2 DDX39B EPB41L3 GATC CLTC FLG ATP6V1A HMGA1 PLAA MRPS22 EIF1AX AP3B1 GAK ZZZ3 HARS2 SRSF7 TRAP1 ANAPC1 PHB1 TNPO3 PCBP1 COASY OPA1 PC DUT GLMN MTHFD1L CFL1 CNN3 NUDT8 AIFM1 DNM1L UQCRC2 TSC22D4 ARF4 DCPH1 S100A7 GNAI1 EDC3 HNRNPD TPR MICU1 DDX39A RPS28 SEC61A1 HADHB FERMT2 MRPL19 CLINT1 SLC25A6 IPO8 XPO1 ALDH2 CDCA2 SCAMP3 UAP1 MTA3 ALDH1B1 PARK7 TOP1 TPI1 EIF2AK2 ATP5F1A FASN SLC25A19 KPNA3 SLC30A9 IMMT VSIG8 RBFA RALA CFAP20 EMG1 TTK TMPO AP3S1 SPCS3 TARS2 NAP1L1 BLVRA RBM10 CSDE1 DHX29 RPS9 PRPSAP2 ZFYVE1 RPL13A GFM1 SRSF11 DNM2 ZNF281 PLXNA2 RPL18A NDUFS2 PPTC7 SAFB2 UTP25 RPL35 HNRNPA2B1 GPT2 AP1M1 ACSL4 SHMT2 THG1L MRPS5 IDH3G HSD17B12 NSF VARS1 HIBCH BCLAF1 MBD3 RPL30 EXOSC10 SRPRB MRI1 MYO1B ACOT1 RPL31 LOC102724594 MRPL21 RBM17 EIF3G HSP90AB1 HACD3 ARFGAP2 VRK1 RPL27A CMTR1 MRM3 RPL29 TOP2B PSPC1 RPS16 ASCC3 KRT27 PDIA6 NDUFS7 PTBP1 TCOF1 PRMT1 RDH11 TFB2M TRIP6 UBE2D3 TCAIM BRCC3 H2BC11 HAT1 RPS7 MGA MATR3 HSPA4L ATP5MF AHCYL1 ZYX SNRPA1 SYMPK RAB11FIP5 CMAS DNAJC11 PATL1 PGM2 ACOT7 TBCE ATP5MG PTMA PTPMT1 PDCD6IP PDS5A THNSL1 SPC24 EPS15 EPB41 KANK1 MKI67 AK6 ATP5F1C MRPL30 NDUFAF5 NAP1L4 ILF2 ATP5F1B SLTM CIP2A KRT16 PNO1 FASTKD5 FARSA TBL2 PRMT3 PRDX3 PA2G4 PRDX6 PDLIM1 XPO5 PRKCD TSFM EIF2S3 API5 RBM39 DHX38 C1QBP MRPS31 GLRX5 EEF2 VAMP7 MRRF DDX46 XPOT MSH6 KPNA1 RNF121 PPP2CB UNG NPM1 NCAPG TRIT1 TBC1D4 CAPZB CCDC124 CAND1 PNPT1 COG3 MRPL28 NDUFS3 PDK3 IBA57 STK39 HSDL1 PSMD3 GCN1 VWA8 AASDHPPT RPL10 MYH9 RUVBL2 ALDH4A1 KRT33B COX5A XPO7 CYFIP1 KARS1 NDUFA10 HMGB1 SDHAF3 AUH OAT PSMD1 AAK1 LARP4 EDC4 SCRIB ZFYVE16 TECR EIF3J DDX21 ABCF2 RPL19 CTPS1 FLAD1 CDC37 TNRC6B ADRM1 WDR18 SEC24B MRPL44 HRNR TSPO CDC27 RPS29 PLK1 GOT2 NDUFS8 MRPS24 TRMT11 GTF3C3 GSK3B SSRP1 TIMM23 AHSA1 EIF3L IGBP1 LRP2 RAB11FIP2 MRPS27 EFTUD2 CDK9 NOA1 SRSF3 CLPX KRT31 HUWE1 GTF3C1 PHB2 NCAPH WDR36 MRPL41 RPS14 SLC35F6 HNRNPU DAP3 NDUFAF7 ETFA DYNLT1 HNRNPM PPIF RUVBL1 MMS19 NOC2L DDX19B ECM1 GTF2H1 SRP14 RFC2 RPS17 RAB10 MTIF2 RPS18 MRPL10 RAC2 NCBP1 MRPL3 LYPLAL1 RPL6 PICALM THEM4 EIF2B1 NCKAP1 MRPS14 CNDP2 AK2 SNRPD2 MRPS28 LTN1 PAK2 RPS25 MRPS18C CEP170 HNRNPF ZC3HAV1 MRPL22 TRIM25 PRDX4 LARS2 HSPH1 ACOT2 TEX10 LYRM4 FOXRED1 DDX42 AIMP1 LAS1L GCDH CCT8 MB21D2 GIGYF2 EXOSC9 MRPS10 XIAP SACM1L ALB ABCE1 HSPA8 EIF4A1 FH TRMT2B ABCD3 SLC38A1 NDUFS1 KPRP USP9X IDH3A ME2 PPP1R2 CRYZ CCT4 PAX1 PRORP EXOC8 NUP205 CDK5 MRPL40 MRPL20 MCCC1 KRT34 SNX4 TMEM33 THADA DEK METTL15 SELENOO ERLIN2 ACOT9 SUZ12 MRPS23 CYB5R3 DNLZ SAFB KHSRP MRPS11 MTREX KTN1 SRRM2 PSMC1 CS MRPS26 PPA2 MGME1 WASL NME2 SLC1A3 HDLBP HNRNPL STK4 CDIPT IGF2BP3 CFDP1 TNPO1 AGK SRM ACACA ATXN10 KRT80 MTRF1 RFC5 TUBB4A ADNP ZNF148 LPCAT1 NUFIP2 NNT GLOD4 SYNRG ENO1 KPNA6 GSTK1 AKR7A2 CCAR2 HEATR1 UBE2E1 LIG3 IDE GANAB RARS1 RPS11 RANBP1 SEC24C EEF1A2 SLC25A1 UFL1 RPAP1 YTHDC2 TRNT1 BIRC6 WIPI2 WRNIP1 STOML2 SMC3 DSC2 IARS2 RAN AARS1 RPSA RTN4 CRTAP TARDBP MCM3 TRMT10C SLC7A5 TMA7 NUP214 L2HGDH FLNA ACTR3 HSPE1 RTCB TM9SF3 RPS20 OGDH XRN2 PRPF3 CAD PES1 ATAD3A RBM15 QRSL1 USP14 PGD RANGAP1 CAPN1 NSDHL LPP IGF2BP2 PIAS4 DRG1 CRB2 SMC2 PSMA2 SSR3 GTF2I PFKM COQ3 MAP4 LETM1 DNAJA3 MSH2 MARS2 GNA14 DDX17 SUCLG2 BRCA1 STAG2 EPS15L1 SRPRA ARG2 TIPRL DOCK7 KRT83 NOL9 APEX1 ATP5PB SLK STIM1 KRT5 RPN2 SLC1A5 ECSIT YWHAH PSMD11 SDR39U1 PHGDH KPLCE FKBP4 MCTS1 ECI2 RAB5A PPIB PDAP1 POLR1C NPEPPS TLN1 CYP51A1 DNAAF5 H3C15 HECTD1 ZC3H14 CKB IPO7 RPA2 KRT71 HSPA4 RPS26 XRN1 KDM3B PKN3 HSD17B4 DECR1 CDC42 CD2AP BABAM2 UBAP2L GSPT1 GRSF1 AGPAT1 AFG1L S100A8 GMPS EIF4G1 EHBP1 SERPINB12 MTO1 GLUD1 CORO1C POLG2 H3-3A QRICH1 FLII GNAI3 SPRYD4 RCC2 GPI COPG1 RPS3 RPUSD3 SMCHD1 TOMM40 DCP1A USP5 PREP RBM25 RPL14 APPL1 ARCN1 RPL11 MSRB2 MRM2 IPO4 ACIN1 UBE2O ANXA5 LRPPRC KRT84 HEATR3 FXR1 EEF1B2 CEBPZ PPP1R7 RNPS1 DTNB LUC7L2 SPATA2 WNK1 SRSF1 NOLC1 NDUFV3 PRIM1 NCOR1 RAD50 NGLY1 TRMT1L NUP85 DARS2 SPCS2 SERPINH1 NDUFAF2 TMEM161A USO1 OSTC TTC1 RANBP2 LONP1 MDH2 RAP1B SND1 MYBBP1A CAPZA2 DPM1

Column: media-4.xlsx-Mito-TurboID-Dia-FBS-Gene
Caption: were performed in triplicates in HEK293T cells. All MS data can be found in **Table S3**
Genes (1699): RPS17 KHSRP SEC63 EDC3 EXOSC10 RPLP1 RPL31 KRT77 PDGFRB MCM3 NME4 YIPF5 ALDH2 FPGS FAM50A RBM17 RPL14 NOL9 EPS15 GSTZ1 SMC4 YWHAE BCR ALDH1L2 AGPAT1 PRPS1 MRPL28 SLC25A5 NIPSNAP1 SERPINH1 STAT3 CEP350 RPS9 RTRAF PDE12 GADD45GIP1 CWC22 PRPS2 MTRF1 ACO2 EIF5A HNRNPL PYGB KIF2A RPS3A KIF22 CPSF7 RPA1 DYNLT1 NDUFV1 PFKM PPP1CC SCO1 DECR1 TUBB2B XRCC6 NUP188 CCT4 ACOT2 KIF5B U2AF2 ACTN4 NSF PHB2 H2AX GLRX5 ATP5IF1 CDIPT ILKAP NDUFB9 MMUT MRPS34 STXBP2 ERLIN2 PPME1 ACLY HNRNPH3 MRPL4 CLTC IPO7 NUP155 MRPS18B KPNA1 PRPF31 DDX24 ATXN2L MRPS24 PKN2 PRDX1 SLC29A1 RBM14 TNPO1 OCRL CHTF18 RAB11A CTSD TWF2 DDX17 HNRNPAB CENPV FANCI SFXN1 AURKB KRT5 RPS27L PUF60 MRPL12 ABCE1 FKBP4 ABHD11 OXNAD1 MRPL1 RPS27 PSMA7 MRPL41 AP3D1 QRSL1 WDR36 HRNR PRPF3 PCBP2 HTATSF1 TIMM50 TOMM22 EIF3E HSPA1L CTPS1 FBL ALDH7A1 RPRD2 CRYZ NCAPG CAPZB WIPI2 NHEJ1 SLC39A7 LBR AAK1 PSMD6 TRMT2B XPNPEP3 SDHA NGLY1 IDH3A MCM4 RAP1B PDPR SCAMP3 SRM MRPL54 RUFY1 PTBP1 RPLP0 POTEJ USP15 RFC2 HNRNPUL2 QNG1 ZNF326 PTPN23 AHCYL1 NUCLEOLIN ATP5PB SRRM2 H2AC11 SUPT16H POLR2B FAR1 GFM2 BUB1B PSMD7 SURF4 UPF1 CMAS CKAP5 IPO4 H2AZ1 MRPS5 PI4KA NMD3 MCMBP RAB1B NOP2 SRP72 PSMD11 EIF4A3 SLC25A22 NDUFA5 WDR3 FDPS HARS2 TFAM ALDH18A1 LTN1 CPSF2 RUVBL1 METTL15 ALAS1 GTF2H4 RFC5 KRT10 ATP5F1A MTIF3 PRMT1 H2AC6 SAMM50 EIF4G1 SF3B1 ME2 GNL3 DSTN MYL6B MRPS17 OGDH TMT1A TMEM126A RPS23 RPL7A GEMIN5 CDK5 PSMA2 PRPF8 DLAT ERH RCC2 SPAG9 ACOT1 ACTBL2 NCAPD3 RPL26 RPP30 HSPA4 GMPPB VPS29 PGK1 PUS1 CDK6 RRP12 MPC2 CHMP4B MAVS CTTN ZC3H15 ABCD3 CHERP COX5B RPL27A AP3B1 AGFG1 SYNRG DDX46 CSNK2A1 EBP OXCT1 MRPS11 RFC1 RPUSD4 ABCF1 KCTD12 AGK BIRC6 SEC61A1 DTNB ADD1 TARDBP TP53 PMPCB NDUFAF4 RPS13 RPL23A RAN RPS15A KGD4 PYCR1 PTCD3 DARS1 CAMK2D AIFM1 CPSF6 ATAD3A DNLZ EPB41L3 FLAD1 KPLCE SMU1 TMEM263 RPS24 XRCC5 PDS5A PPP2CB MRPL48 ANKRD17 WRNIP1 LUC7L2 KDM3B AK1 SPG7 PDK3 KRT75 HNRNPC PTPN11 ABCB7 DOCK7 BLVRA TST PPP1R2 GPI HSPB1 VPS45 PTRH2 EEF2 DHX36 PRPF38B GALK1 RAB14 H3-3A THNSL1 UMPS TACO1 SMPD4 WASHC2A NDUFS3 IDH3G ZNF503 TUBA4A TRNT1 GGH PDHB KPNB1 SPDL1 ANKFY1 SSBP1 NUDT8 HNRNPA2B1 EIF3M SLC25A3 BLMH RPS20 SMARCA5 PSMC5 RPL8 SRPRA HSD17B11 EMC3 TRMT11 ATP5F1C GRSF1 RAB7A DGUOK DPM1 HEATR3 EIF4A2 HAT1 WDR1 ATAD3B AP2M1 MRPL46 EIF4B EIF2B1 LARS2 MEPCE KRT84 TMPO IPO8 NUP93 QRICH1 ALDH1B1 PRDX6 DCAKD FASN PITRM1 TEX10 CMTR1 RPL21 MTHFD1L IGBP1 SLC25A12 HIP1R MAPK14 NOA1 PAFAH1B1 TRMT61B RRAGB BUB3 RAB11FIP5 MRPL32 ZC3HAV1 RAB2A RO60 MATR3 SLTM PKM PSMC2 RBM39 MYO1D CEPT1 AFG3L2 AASS EIF2D SERBP1 FKBP15 HNRNPH1 GTF2H1 PPA2 ZC3HC1 DCPH1 CHAMP1 STIM1 MRTO4 TP53RK NOM1 COA3 ASRGL1 IDE ANXA2 DDOST GGA1 BTF3 PPIA OSBPL8 TXN FEN1 RAB3GAP1 ACADSB COQ3 TUBB RPL18A SGPL1 BCAS3 CBR4 CYB5R3 LYRM2 NDUFAF1 NIPSNAP2 DDX19A ATPAF1 PPOX SMC2 NT5DC3 EPB41L2 DDX1 NUP160 G6PD HSPE1 UBAP2L NAA50 ELOVL1 MRPS16 RTCB FTSJ3 CRCP EIF2S3 MED24 EIF4G2 SORBS3 HYOU1 SPRYD4 TUBG1 RPL36 EIF1AX RTN4IP1 NAT10 MDH2 SART1 USP14 DDX21 GTPBP10 MED15 CLIC4 RPL13A IGF2BP3 RAC1 GPT2 ZFP91 SELENOI ECH1 FSCN1 NDUFAF7 TIGAR MTCH1 DSG2 KRT31 PFAS YTHDC2 DDX31 RUVBL2 ECI2 RPLP2 H2BC12 IARS2 CACYBP GHITM ETFA DHX9 KRT78 PSMD3 NGRN OXSM PMS1 COPS4 SCRIB GTPBP3 SEC24C RP9 VAMP7 LIMD1 TBCE KARS1 CCT3 NEDD8 RPS10 SRP54 MRPL58 DDX47 RANBP2 TAF15 JUP MTA2 TCOF1 IGF2BP2 MPST NOP58 LPCAT1 RPAP3 HBS1L DSP BAZ1A CD2AP MAP2K2 PSMD4 CCT8 SF3B3 HSPA14 NDUFS1 RPS28 UQCRFS1 RPS12 KRT16 ABCF2 CHUK RHEB RPL12 PNPT1 LARP1 PGM1 KRT14 RPL35 ACAD9 ATL3 SLC25A1 POLD3 ARG1 UNG COQ5 GNA14 SEC24A TUBA1C ATP5MG PRMT3 NDUFA9 TMEM33 OSTC CS KPRP H1-2 ANXA5 MRPL3 GAK JPT2 RAB10 EIF2B4 ECHDC1 VDAC2 TMED10 RAB6A NUP210 PGAM5 MDN1 GTF3C4 AFG1L EMG1 CCNT1 KRT6B CDK1 ZNF148 TBL3 PDLIM1 ETFRF1 GMPPA XAB2 ELOC AKAP12 CORO7 RING1 FOXRED1 WDR83 NDUFA13 FARSB SLC35F6 CDC5L SRSF7 CCT5 PRORP SRSF10 EIF3D KRT7 INTS13 SUCLG1 PES1 STAT1 EIF4E XPO5 GNAI2 NSDHL NCCRP1 SDHB NUDT5 FUBP3 SRSF6 AKR7A2 FECH EZR CAD BCCIP RPAP1 DDX6 NDUFA2 RBM10 SHMT2 AHNAK RANBP3 LIAS SAR1B PDHX LRRC40 NDUFB8 PCBP1 TTLL12 POLR3A TRIP12 UGGT1 CCT6A SRP9 GNAS DCLRE1A ESYT1 H3C15 RAB9A CNP ATP1B3 ECI1 ATP6V1H GNB1 DBT FERMT2 PIGU USP10 VRK1 PRPF4 MMAB PELO CRTAP KRT85 ALDOA XPO7 PKN3 HNRNPA1 RBFA H2BC11 POLR1C MRPS30 CARS1 HSPH1 NACA DNM1L RPL30 RPL10 SNRNP200 WDR75 PDSS1 TMEM65 GLO1 PCCB VPS26A UTP18 MRPS7 SPCS2 DDX56 TSPO NTPCR HSPA4L TRIM25 CLUH DHX29 GDI2 SERPINB12 HELLS LYPLA2 RPS6KA3 MTR PRKCD KLK14 RANBP1 HSPA8 NPM3 ACIN1 EFTUD2 NUMA1 MPV17 TCAF1 CSE1L LAS1L MRPS22 STK11IP PIAS4 POLRMT DSG1 TAMM41 TGM3 CCAR2 ACADM DDX39B PLAA ACTR1A METTL13 NDUFAF2 ALDH5A1 SLC25A6 WAPL CEBPZ SUCLA2 THRAP3 AFDN RPL5 IMPDH2 AK2 HDLBP HSPA1A TRIP6 EEF1A1 PPM1F CFL1 RPA2 ATP6V1A NARS2 TIMM44 EIF2S1 ARFGAP2 NUP205 MSH3 PCNA ZC3H14 OSGEP SHPK TRMT5 TOP3A TEFM IARS1 CDK5RAP1 WNK1 CRAT TASOR RPL17 VCP RPS26 SPTLC1 BRIX1 ADRM1 ASCC3 TARS1 NUP85 XPO1 NDUFS8 ILF2 RCL1 UBE2D3 MRPL35 CCT2 WDFY1 STOML2 GLYR1 SND1 HDHD5 EARS2 YARS2 SRSF2 KDM1A S100A7 NDUFV2 RPS5 SBNO1 SPART MRPS23 PHF6 YIF1A NUP107 ACSF3 ELAC2 INTS4 ANKRD28 FAF2 MRPL45 RPL35A UTP20 ATP5MF POLD2 GFM1 MRPL10 TUBB8 YWHAQ AP1M1 GMPS UBA1 STRBP LYPLAL1 OAT DRG1 SUMO3 MACROD1 ABCD1 FAM114A2 SMARCA4 PSMD2 EIF3F MRPS31 AK6 PAM16 IQCB1 DMAC2L MRPS28 EIF3A PRPSAP2 AHCY PC CDC27 MTHFD2 TCERG1 KRT86 GLRX2 SMC3 TOP1 ATXN10 MACROH2A1 ZW10 VARS1 SRSF3 MCCC2 STXBP1 RPL19 OPA1 HADH RBM5 PYCR2 RAB5B DFFB CDC42 RNPEP SMARCD3 COQ8B CSNK1A1 MTREX IMMT TMLHE HACL2 DIMT1 CLPP THG1L CARM1 RAB5A RTCA ZZZ3 MICU2 RACK1 PRDX5 EPB41 PATJ GATC RBM26 NUDC MYH10 DLD HUWE1 ASNS KIFBP SUGP2 POLD1 PAK2 RPN1 TIMM23 GLMN MTNAP1 ACAD10 ERCC6L SLC25A15 PREPL BCOR LOC102724594 DHX38 CUL1 EDC4 RARS2 HACD3 PDK2 SFPQ SLC25A10 USP9X RPL11 COQ9 SNCA PICALM ADSL TRA2A SNX2 CAND1 HSD17B12 MRPL9 RAB8A ZNF687 SNRPG SNRPE CPT2 LDHB CEP170 CYC1 RHOA ETF1 TKT NAE1 WASL RNH1 FLOT1 MRS2 GTF2I HIBCH HNRNPLL ARL2 YEATS2 FASTKD4 POP1 PTGES3 MAP4 ALDH6A1 TWNK RALA MAPRE2 RPL39 UBR5 ADNP PPAN COX5A WDR82 RNF121 PARK7 SNRPB ORC3 FAM120A LARS1 AHSA1 MYBBP1A ACSL4 PDP1 DPYSL3 DCD PHB1 HSP90B1 HK2 SRP68 XPOT HSD17B4 VDAC1 AAAS FLG2 OSGEPL1 CDKN2A RPN2 GUF1 CLPX PSMD1 CSNK2B ACTB MRPL16 HK1 TUBB4B GTF3C3 KPNA6 MAP1B DDX3X LIG3 PARP1 HINT2 FASTKD2 MRPL27 PNO1 RECQL C1QBP GTF3C1 PRRC1 RPS15 GSK3A FAHD1 STK25 NUP98 RBM25 TAGLN2 BRCA1 ADAR EMD TOMM40 RPSA NUP153 TRAP1 TSR1 PLK1 EEF1A2 YARS1 UBE3C MSRB2 SEC23A NDUFA12 TAP1 SMARCAD1 BPNT1 ACACA CBR1 PAICS HADHA NME2 CLPTM1L DHFR RPL24 GAPDH IPO5 NDUFAF5 GLDC DDX19B HAL DNM2 NDUFV3 STIP1 NAA10 RPS2 ACTC1 CSTF2 GAPVD1 OGA AASDHPPT NEK9 AIMP1 PRPF40A IDH2 EEF1B2 SSRP1 MRPL30 BRCC3 MRPS9 TBC1D15 RPS7 PSMD12 MGST1 EIF4G3 CDC73 CCT7 UBR1 IGF2BP1 PPIF HADHB MTCH2 CUL4B DDX55 PRSS3 FLII KIF11 LRP2 COPG2 SUCLG2 TBC1D4 NPEPPS MAT2A SACM1L TARS2 SELENOO GATB FMC1 SNRPA1 NPM1 TIPRL ERAL1 KPNA2 NUP133 CNOT1 PATL1 DDX18 PRPF6 EIF4A1 SNRPF H1-10 DCXR GLUD1 EXOSC1 CPOX HSDL1 OXLD1 UQCRC2 PRKDC CTBP2 MAPKAP1 MRPS18C EIF3B APRT RPL29 ATP2B1 FXR1 SCYL1 XRN2 MRPL20 TRMT1 SBDS YAP1 PSMC4 GTF3C5 NARS1 SLC38A1 PDAP1 HCFC1 PRDX4 KRT27 PCID2 MRM2 MSH2 PDIA6 BAZ1B PDHA1 L2HGDH RAB21 STAG2 COMT TUBB4A LDHA PIGK RPS8 TTK IPO9 RPL15 H4C1 MTO1 AARS2 ECSIT SUPV3L1 RPS25 UQCC1 DCTN1 PPTC7 DNM3 JPT1 APEX1 CLINT1 NCLN PFKL GPATCH1 NUP50 STAMBPL1 KRTAP19-2 NOC4L CANX SLC3A2 IK MYH9 DYNC1LI1 RPL32 NDUFS7 MTRF1L SF1 PGAM1 MRPL37 TRUB1 COX11 SLC25A11 OLA1 DHX16 H1-4 SCFD1 DSC1 CARS2 RPL3 BRAT1 ZYX AURKAIP1 UFL1 CAPZA1 MRPL22 PSMD13 LGALS7 YME1L1 HNRNPM LETM1 CYFIP1 RAB1A DDX42 LEO1 NKRF SF3B2 NQO1 NONO TRMT1L SMC1A HAUS6 RSL1D1 KRT1 GLUL HUS1 DIS3 HSDL2 RPL13 MRPS15 POP4 GTPBP6 ZNF638 LONP1 IRS4 MRRF PRIM1 ENO1 ACAT1 TUBA1A VWA8 IDH3B KRT2 RBMX MRPS18A PSMC1 HEATR1 LYRM7 DDX52 GNAI3 SFN SQLE RAD50 UBR4 ARF4 HMGB1 ALDH4A1 EIF3I PGD SRSF1 MMS19 DYNLL1 TECR SLC1A5 NSUN2 RPL36AL NADK2 ZC3HAV1L MRPL47 MYO1B TRMT10C LRWD1 NNT RAB11FIP2 USP19 HDAC2 HSP90AA1 PFKP SOAT1 ATIC UBE4A EIF2S2 MRPS25 CTU2 HNRNPA0 H3C1 MRPS14 SYTL4 EIF3K GSPT1 HNRNPF ACOT7 TJP1 API5 FASTKD5 RFC3 GRPEL2 CHD4 LAMA2 MIF MPP2 ATP6V1B2 FASTKD1 GNB2 COPA MCM7 ARF3 ANAPC7 EIF5B TCP1 VKORC1 QTRT2 COPB2 TPRKB POLG2 AFG2A PNPLA8 TCAIM KRT6C HSD17B10 UNC45A CUL3 BCS1L EIF3G MRPS2 RPL37 WARS2 FH SLC75A1 HNRNPA3 ACTR3 GCN1 MRPS10 BCKDHA ATP5F1B HSP90AB1 TFB1M LAMTOR1 PKP1 PEX14 CDC37 PRSS1 GGCX YTHDF2 PPIB ISCU USP5 TMEM41B MOCS1 HDAC1 NCAPD2 IBA57 DCP1A NAMPT CNDP2 REXO2 SEC23IP SSR4 NUDCD2 REPS1 ADSS2 H2AC21 MRPL19 BCLAF1 CSK SPATA2 TBL2 GRPEL1 PRKAA2 SNRPD2 THEM4 ABRAXAS2 NOL6 PSMD14 PMPCA MBD3 ARF5 PTCD1 RPL7 NCBP1 RAF1 SLC7A5 RPS4X DIAPH1 EPS15L1 MRPS35 MAIP1 SFXN4 RPL38 ZFYVE16 PPA1 HNRNPD RPS16 TNPO3 SPCS3 UTP25 COX7A2L MPDU1 STXBP3 SLC27A4 MRPL50 CKB GSK3B HNRNPH2 BORA DDX28 MRPL40 PCBP3 TMEM161A HNRNPK PDCD6IP PDIA3 UQCRC1 MARS2 ATP5PD PSPC1 INCENP PTPMT1 FLNA MRPL21 RPL27 BOP1 MTIF2 ARHGEF2 MRPL51 KIF2C HECTD1 APBB1 U2SURP RANGAP1 DDX23 RPS27A CLK3 ATP2A2 NDUFS2 KRT71 AK3 DRG2 ATP1A1 SYNCRIP MGME1 CHTOP SAFB2 MYO6 EXOC8 RAB3GAP2 CSDE1 ACTG1 RPL10A MRPL44 CORO1C ABCB10 DUT CLCN3 MGST3 TUBGCP2 TUBB6 SAMHD1 CAPZA2 MCM6 NEK1 TXN2 PAPSS1 SLC16A1 SNRPD3 DHCR7 MRI1 MRM3 MRPL24 PDSS2 MGA CDK2 C8orf82 PPP1R7 THOC2 APPL1 AGPS ACSL3 MTG1 GLS AP3S1 PSME3 DDX50 SCCPDH XRN1 RPS18 ELOA DDX54 SLC25A4 NCAPH SEC24B ARFGAP1 FLG ZNF281 SRP14 DDX5 SCML2 KRT9 ARG2 DARS2 EMC1 CNIH4 KPNA3 ATPAF2 FDXR DPYSL2 EPRS1 RPL23 GSPT2 ELP1 DHX30 CHORDC1 SDE2 PCNP OTUB1 COX4I1 ECHS1 HSPA9 UBAP2 TMA7 SRPRB SDHAF3 PYGL NDC1 SMARCB1 RNF40 PABPC1 PCK2 DUS2 SENP3 PLXNA2 NT5DC2 RTN4 CYP51A1 SNX6 CAP1 NCAPG2 SYMPK ELAVL1 DYNC1H1 NDUFB5 NAP1L4 RPS3 EXOSC5 AMOT SART3 MACO1 HNRNPR ABHD10 RPS11 CUL5 PWP2 GFPT1 STK39 SYAP1 PPP1R15B SLC25A13 USP39 NR3C1 EIF2AK2 WARS1 ILF3 YWHAZ DNAJA2 RBBP7 NOC2L NDUFB4 VDAC3 LRRC59 RPL34 MCM2 MRPL55 VIM KANK1 AP2A1 TALDO1 COASY LSM12 NFS1 RPL4 MICU1 COPB1 PCCA ZC3H11A SAFB RPL28 TTI1 MTPAP TFB2M HSPD1 HSD17B8 DLST FHL1 IQGAP1 GANAB SNRPD1 ESYT2 LRRK1 STT3A CDC16 USO1 CDCA2 CPS1 KYAT3 SDR39U1 STT3B NDUFA10 PA2G4 VPS35 AP2A2 RPL18 PRKACA POLG SARS2 RPL22 RPL6 SLC2A1 NAA15 RPL37A FDX1 CLYBL NDUFS6 NASP ATP6V0D1 RCC1 COPG1 ETFB NAP1L1 ACOT9 NSUN3 DHRS7B SMCHD1 LAP3 RARS1 HNRNPU MCM5 HARS1 SLC1A3 UAP1 GSTK1 TRIP13 RAB5C COQ8A TRIM28 PUS7 USP7 NDUFB10 TTF2 GIGYF2 MRE11 GART TLN1 HNRNPUL1 MRPL15 LTA4H CDC123 RBM15 SLC30A9 VARS2 NCKAP1 CLPB ARCN1 MRPS26 CFAP20 PFN1 COTL1 NXF1 ATP5PO UBE2O EIF3CL PRDX3 CNN3 RPS14 TSFM AK4 MRPS6 NUDT9 ACAT2 XIAP POLDIP2 GRHPR AARS1 EEF1G COPZ1 DHX40 DHX15 DEGS1 DDX20 MRPL39 MSH6 ANXA6 UBE2E1 RPL9 NUP214 PSMC3 RPS6 DNAJA3 ANGEL2 RDH11 BABAM2 LRPPRC DDX39A MCCC1 MRPS27 FARSA EIF3L TM9SF3 DNAJC11 NUBP2 TRIT1 GCDH MTERF4 MTHFD1 PHGDH GNPTAB
